Paper: PMC12337941
Source: Rummagene, which extracts columns of genes from supplementary tables. Genes are given as human symbols even where the study used another organism, and not in the table's order.

Column: po-9-e2400771.nxml-TABLE_A1-Gene
Genes (28): RET, PIK3CA, NTRK3, NTRK1, ALK, FGFR1, FGFR2, CTNNB1, NFE2L2, FGFR3, IDH1, NRAS, MAP2K1, KRAS, STK11, TP53, NTRK2, KEAP1, ERBB2, MET, PTEN, EGFR, ROS1, HRAS, IDH2, FGFR4, CUL3, BRAF
